Paper: PMC12432092
Gene lists read by software from the paper's tables and supplementary files (Rummagene). Names were converted to human gene symbols, whatever the organism studied; row order is not kept.

Column: 401_2025_2935_MOESM2_ESM.xlsx-Cohort-Unnamed_1
Genes (41): RAD51C PMS2 RAD51D RET MUTYH NBN RB1 BARD1 SDHAF2 FANCC RAD51B BRCA1 BLM BRIP1 HOXB13 PALB2 ERCC3 NTHL1 NF1 RTEL1 TP53 SUFU FANCA CHEK2 BRCA2 TMEM127 RECQL FH MSH3 MSH6 SDHA SDHD SMAD3 FLCN PTEN MLH1 MSH2 SDHB MITF PHOX2B ATM
